Paper: PMC9166687
Gene lists read by software from the paper's tables and supplementary files (Rummagene). Names were converted to human gene symbols, whatever the organism studied; row order is not kept.

Column: cmar-14-1847.nxml--Parental_Gene
Caption: exosomes. Recent studies have found the expression of functional circRNAs in HCC cells/tissue-derived exosomes36–38,56,57 (**Table 1**)  Dysregulated Exosomal circRNAs in HCCPTGR1TNFRSF1ATRAPPC6ASNX27FBLIM1TLE4UHRF1TMEM45AANTXR1CDR1-ASAKT3
Genes (10): AKT3, ANTXR1, FBLIM1, PTGR1, SNX27, TLE4, TMEM45A, TNFRSF1A, TRAPPC6A, UHRF1
